Source: Rummagene, which extracts columns of genes from supplementary tables. Genes are given as human symbols even where the study used another organism, and not in the table's order.

Genes (13): CEBPA, CIDEA, DIO2, ELOVL3, ELOVL6, FGF21, FOXC2, IRF4, NFIA, PRDM16, PRLR, RB1, UCP1
Column: metabolites-11-00319.nxml--Related_Protein
Caption: BAT and wBAT share a similar thermogenic and adipogenic gene expression panel (**Table 1**)  Overview of common genes expressed in both brown adipose tissue (BAT) and white adipose tissue-derived brown-like adipose tissue (wBAT) with adipogenesis and/or non-shivering thermogenesis implications. They constitute potential targets for induction of browning and BAT activityUCP1PPAR-γPPAR-αPGC1-αFOXC2IRF4PRDM16pRbFGF21NFIACEBPELOVL6ELOVL3CIDEAPRLRβ3-adrenergic receptorDIO2

Paper: PMC8156962
